Gene lists read by software from the paper's tables and supplementary files (Rummagene). Names were converted to human gene symbols, whatever the organism studied; row order is not kept.

Genes (21): ACRV1, APOH, CD7, CDC14B, CDH4, DDX3X, DTX3, EME2, ENG, FTH1, GALNT6, GPX3, HOOK1, ITGA2B, KRAS, LILRA2, LRRK1, PERP, S100P, SULF2, ZMIZ2
Column: Cell-J-25-347.pdf-3-Gene_symbol

Paper: PMC10257059
